Paper: PMC10612518
Gene lists read by software from the paper's tables and supplementary files (Rummagene). Names were converted to human gene symbols, whatever the organism studied; row order is not kept.

Column: dddt-17-3169.nxml--Max_Probability_Target
Caption: the top 15 most probable targets for each core active component as shown in **Table 2**  Top 15 Potential Targets of the Core Active Components of YSHXD Predicted by SwissTargetPredictionTERTMAPTARMAPK14GSK3BTOP2ATNKS2CDK2NoTSPO
Genes (7): AR CYP51A1 HMGCR KDM4E NOX4 PTGS2 XDH

Column: dddt-17-3169.nxml--Min_Probability_Target
Genes (9): AR CDK2 GSK3B MAPK14 MAPT TERT TNKS2 TOP2A TSPO
